Paper: PMC6162087
Source: Rummagene, which extracts columns of genes from supplementary tables. Genes are given as human symbols even where the study used another organism, and not in the table's order.

Column: pone.0203672.s008.csv--EntrezGeneSymbol
Caption: 28 upregulated DEPs and 34 downregulated DEPs (FCH>1.5, FDR<0.05) (FCH for all proteins in **S6 Table**)  HS blood proteome ALL.csv.(CSV)  Click here for additional data file
Genes (1048): A2M, ABL1, ABL2, ACAN, ACE2, ACP1, ACP5, ACVR1B, ACVRL1, ACY1, ADAM12, ADAM9, ADAMTS1, ADAMTS13, ADAMTS15, ADAMTS4, ADAMTS5, ADCYAP1, ADGRE2, ADGRG5, ADIPOQ, ADSL, AFM, AGER, AGR2, AGRP, AGT, AHSG, AIF1, AIMP1, AIP, AK1, AKR1A1, AKR7A2, ALB, ALCAM, ALPL, AMH, AMHR2, AMN, ANG, ANGPT1, ANGPT2, ANGPT4, ANGPTL3, ANGPTL4, ANP32B, ANXA1, ANXA2, ANXA6, APCS, APOA1, APOB, APOD, APOE, APP, AREG, ARG1, ARID3A, ARPP19, ARSA, ARSB, ARTN, ASAH2, ASGR1, ATP5F1B, AURKA, AURKB, AZU1, B2M, BCAM, BCAN, BCAR3, BCL2, BCL2A1, BCL2L1, BDNF, BGN, BIRC3, BIRC5, BIRC7, BMP1, BMP10, BMP6, BMP7, BMPER, BMPR1A, BMPR2, BMX, BOC, BPI, BRF1, BSG, BST1, BTK, C1QBP, C1R, C1S, C2, C3, C5, C6, C7, C9, CA1, CA10, CA13, CA2, CA3, CA4, CA6, CA7, CA9, CADM1, CADM3, CALR, CAMK1, CAMK1D, CAMK2A, CAMK2B, CAMK2D, CAMKK1, CAPG, CASP10, CASP2, CASP3, CAST, CAT, CBX5, CCDC80, CCL1, CCL11, CCL13, CCL14, CCL15, CCL16, CCL17, CCL18, CCL19, CCL2, CCL20, CCL21, CCL22, CCL23, CCL24, CCL25, CCL27, CCL28, CCL3, CCL3L1, CCL4L1, CCL5, CCL7, CCL8, CCN2, CCN4, CCNB1, CD109, CD163, CD200, CD200R1, CD207, CD209, CD22, CD226, CD27, CD274, CD300C, CD33, CD36, CD4, CD40LG, CD48, CD55, CD5L, CD70, CD80, CD84, CD86, CDC37, CDC42BPB, CDH1, CDH12, CDH15, CDH2, CDH3, CDH5, CDH6, CDKN1B, CDNF, CDON, CFB, CFC1, CFD, CFH, CFHR5, CFI, CFL1, CFP, CHEK1, CHEK2, CHIT1, CHL1, CHRDL1, CHST15, CHST2, CHST6, CKAP2, CKB, CKM, CLEC11A, CLEC1B, CLEC4M, CLEC7A, CLIC1, CLU, CMA1, CMPK1, CNDP1, CNDP2, CNTF, CNTFR, CNTN1, CNTN2, CNTN4, CNTN5, COL18A1, COL23A1, COL8A1, COLEC11, COLEC12, COMMD7, COTL1, CPB2, CPE, CPNE1, CRIPTO, CRISP3, CRK, CRLF2, CRP, CRTAM, CSF1, CSF1R, CSF2, CSF3, CSF3R, CSK, CSNK2A1, CST1, CST2, CST3, CST4, CST5, CST6, CST7, CTF1, CTLA4, CTSA, CTSB, CTSC, CTSD, CTSE, CTSG, CTSH, CTSS, CTSV, CTSZ, CX3CL1, CXCL1, CXCL10, CXCL11, CXCL12, CXCL13, CXCL16, CXCL5, CXCL6, CXCL8, CYCS, CYP3A4, DAPK2, DBNL, DCN, DCTN2, DCTPP1, DDC, DDR1, DDR2, DDX19B, DHH, DIABLO, DKK1, DKK3, DKK4, DKKL1, DLL1, DLL4, DMP1, DNAJB1, DNAJC19, DPP7, DPT, DSC3, DSG1, DSG2, DUSP3, DYNLL1, DYNLRB1, DYRK3, ECE1, ECM1, EDA, EDA2R, EDAR, EEF1B2, EFNA4, EFNA5, EFNB3, EGFR, EHMT2, EIF4A3, EIF4EBP2, EIF4G2, EIF5, EIF5A, ELANE, ENG, ENPP7, ENTPD1, ENTPD3, ENTPD5, EPB41, EPHA1, EPHA10, EPHA2, EPHA3, EPHA5, EPHB2, EPHB4, EPHB6, EPO, EPOR, EPS15L1, ERAP1, ERBB2, ERBB3, ERBB4, EREG, ERP29, ESAM, ESD, ESM1, ESR1, ETHE1, F10, F11, F2, F3, F5, F7, F9, FABP3, FABP5, FAM107A, FAM107B, FAP, FASLG, FCAR, FCER2, FCGR1A, FCGR3B, FCN1, FCN2, FCN3, FCRL3, FER, FETUB, FGF1, FGF10, FGF12, FGF16, FGF17, FGF18, FGF19, FGF2, FGF20, FGF23, FGF4, FGF5, FGF6, FGF7, FGF8, FGF9, FGFR1, FGFR2, FGFR3, FGFR4, FGG, FGR, FLRT1, FLT3, FLT3LG, FLT4, FN1, FOLH1, FRZB, FST, FSTL3, FUT3, FUT5, FYN, GAPDH, GAS1, GCG, GCKR, GDF11, GDF2, GDF5, GDF9, GDI2, GFAP, GFRA1, GFRA2, GFRA3, GHR, GNLY, GNS, GOT1, GP1BA, GP6, GPC2, GPC3, GPC5, GPI, GPNMB, GPT, GRAP2, GREM1, GRK2, GRN, GSN, GSTA3, GSTP1, GZMA, GZMB, GZMH, H1-2, H2AZ1, HAMP, HAPLN1, HAT1, HAVCR2, HBEGF, HCK, HDAC8, HDGFL2, HGF, HGFAC, HIBADH, HINT1, HIPK3, HJV, HMGB1, HMGCR, HMOX2, HNRNPA2B1, HNRNPAB, HNRNPK, HP, HPGD, HPX, HRG, HS6ST1, HSD17B1, HSD17B10, HSPA1A, HSPA8, HSPD1, HTRA2, IBSP, ICAM1, ICAM2, ICAM3, ICAM5, ICOS, ICOSLG, IDE, IDS, IDUA, IFNA2, IFNG, IFNGR1, IFNL1, IFNL2, IGF1, IGF1R, IGF2R, IGFBP1, IGFBP2, IGFBP3, IGFBP4, IGFBP5, IGFBP6, IGFBP7, IL10, IL10RB, IL11, IL11RA, IL12RB1, IL12RB2, IL13, IL13RA1, IL15RA, IL16, IL17A, IL17B, IL17D, IL17F, IL17RA, IL17RB, IL17RC, IL17RD, IL18BP, IL18R1, IL18RAP, IL19, IL1A, IL1B, IL1R1, IL1RAP, IL1RAPL2, IL2, IL20, IL20RA, IL22, IL22RA1, IL22RA2, IL23R, IL24, IL25, IL27RA, IL2RA, IL2RG, IL3, IL33R, IL34, IL36R, IL37, IL3RA, IL4, IL4R, IL5, IL5RA, IL6, IL6R, IL6ST, IL7, IL7R, IMPDH1, IMPDH2, ING1, INHBA, INS, INSR, ITIH4, JAG1, JAG2, JAK2, JAM2, JAM3, JAML, KAT6A, KDR, KIF23, KIR2DL4, KIR3DL2, KIR3DS1, KIRREL3, KIT, KLK11, KLK12, KLK13, KLK14, KLK3, KLK4, KLK5, KLK6, KLK7, KLK8, KLKB1, KLRF1, KLRK1, KNG1, KPNA2, KPNB1, KRAS, KREMEN2, KRT18, KYNU, L1CAM, LAG3, LAYN, LBP, LCK, LCMT1, LCN2, LCORL, LDHB, LEP, LEPR, LGALS2, LGALS3, LGALS3BP, LGALS4, LGALS8, LGMN, LIFR, LILRB1, LILRB2, LIN7B, LMNB1, LPO, LRIG3, LRP8, LRPAP1, LRRTM1, LRRTM3, LSAMP, LTA, LTA4H, LTBR, LTF, LY86, LY9, LYN, LYVE1, LYZ, MAP2K1, MAP2K2, MAP2K4, MAPK1, MAPK11, MAPK12, MAPK13, MAPK14, MAPK3, MAPK8, MAPK9, MAPKAPK2, MAPKAPK3, MAPKAPK5, MAPT, MASP1, MATK, MATN2, MATN3, MB, MBD4, MBL2, MDH1, MDK, MDM2, MED1, MEPE, MET, METAP1, METAP2, MFGE8, MFRP, MIA, MICA, MICB, MIF, MMEL1, MMP1, MMP10, MMP12, MMP13, MMP14, MMP16, MMP17, MMP2, MMP3, MMP7, MMP8, MMP9, MPL, MPO, MRC1, MRC2, MSLN, MSN, MSR1, MST1, MST1R, NAAA, NACA, NAGK, NAMPT, NANOG, NAPA, NBL1, NCAM1, NCK1, NCR1, NCR2, NCR3, NGF, NID1, NID2, NLGN4X, NME1, NME2, NMT1, NOG, NOTCH1, NOTCH2, NOTCH3, NPPA, NPPB, NR1D1, NR3C1, NRCAM, NRP1, NRXN1, NRXN3, NSFL1C, NTF3, NTF4, NTN4, NTRK1, NTRK2, NTRK3, NUDCD3, NXPH1, OCIAD1, OLFM4, OLR1, OMD, OPCML, OSM, P4HB, PA2G4, PAFAH1B2, PAK3, PAK5, PAK6, PAPPA, PARK7, PCNA, PCSK7, PCSK9, PDCD1LG2, PDE11A, PDE2A, PDE3A, PDE4D, PDE5A, PDE7A, PDE9A, PDGFA, PDGFB, PDGFC, PDGFRB, PDIA3, PDK1, PDPK1, PDXP, PEBP1, PECAM1, PES1, PF4, PFDN5, PGAM1, PGD, PGF, PGK1, PGLYRP1, PI3, PIGR, PIK3CG, PIM1, PKM, PLA2G10, PLA2G1B, PLA2G2A, PLA2G2E, PLA2G5, PLA2G7, PLAT, PLAU, PLAUR, PLCG1, PLG, PLK1, PLXNC1, POMC, PON1, POR, POSTN, PPA1, PPBP, PPIA, PPIB, PPID, PPIE, PPIF, PPP3R1, PPY, PRDX1, PRDX5, PRDX6, PRKACA, PRKCA, PRKCB, PRKCD, PRKCG, PRKCI, PRKCQ, PRKCZ, PRL, PRLR, PROC, PROK1, PROS1, PRSS1, PRSS2, PRSS22, PRSS27, PRSS3, PRTN3, PSMA1, PSMA2, PSMA6, PSMD7, PSME1, PSME3, PSPN, PTEN, PTGS2, PTH, PTHLH, PTK2, PTK6, PTN, PTPN1, PTPN11, PTPN2, PTPN6, PYY, RAC1, RAD51, RAN, RARRES2, RASA1, RB1, RBM39, RBP4, RELT, REN, RET, RETN, RGMA, RGMB, ROBO2, ROBO3, ROR1, RPS27A, RPS3, RPS6KA3, RPS6KA5, RPS7, RPSA, RSPO2, RTN4, RTN4R, S100A9, SAA1, SBDS, SCARB2, SCARF1, SCARF2, SCGB2A1, SCT, SELE, SELL, SELP, SEMA3A, SEMA3E, SEMA6A, SERPINA1, SERPINA3, SERPINA4, SERPINA5, SERPINA6, SERPINA7, SERPINC1, SERPIND1, SERPINE1, SERPINE2, SERPINF2, SERPING1, SET, SEZ6L2, SFN, SFRP1, SFTPD, SGTA, SH2D1A, SHBG, SHC1, SHH, SIGLEC1, SIGLEC14, SIGLEC6, SIGLEC7, SIGLEC9, SIRT2, SKP1, SLAMF6, SLAMF7, SLC25A18, SLITRK5, SLPI, SMPDL3A, SNRPF, SNX4, SOD1, SOD2, SORCS2, SPARC, SPARCL1, SPHK1, SPHK2, SPINT1, SPINT2, SPOCK1, SPOCK2, SPON1, SPTAN1, SRC, SSRP1, SST, STAB2, STC1, STIP1, STK16, STK17B, STX1A, SYNCRIP, TACSTD2, TBK1, TBP, TEC, TEK, TF, TFF3, TFPI, TG, TGFB1, TGFB2, TGFB3, TGFBI, TGFBR2, TGFBR3, TGM3, THBS1, THBS2, THBS4, TIE1, TIMP1, TIMP2, TIMP3, TK1, TKT, TLR2, TMPRSS15, TNC, TNF, TNFAIP6, TNFRSF10A, TNFRSF11A, TNFRSF11B, TNFRSF12A, TNFRSF13B, TNFRSF13C, TNFRSF14, TNFRSF17, TNFRSF18, TNFRSF19, TNFRSF1A, TNFRSF1B, TNFRSF21, TNFRSF25, TNFRSF4, TNFRSF6B, TNFRSF8, TNFRSF9, TNFSF11, TNFSF12, TNFSF13B, TNFSF14, TNFSF15, TNFSF18, TNFSF4, TNFSF8, TNFSF9, TNNI2, TNNI3, TOP1, TPI1, TPM1, TPM2, TPO, TPSB2, TPSG1, TPT1, TSLP, TXNDC12, TYK2, TYMS, TYRO3, UBE2I, UBE2L3, UBE2N, UCHL1, UFC1, UFM1, ULBP1, ULBP2, ULBP3, UNC5C, UNC5D, VCAM1, VEGFA, VEGFC, VIP, VTA1, VWF, WFIKKN1, WFIKKN2, WIF1, WNT7A, XCL1, XPNPEP1, XRCC6, YES1, ZAP70

Column: pone.0203672.s006.csv--SYMBOL_Other
Caption: and 310 (430 probes) downregulated DEGs were identified (FCH for all unique genes in **S4 Table**)  HS skin transcriptome ALL.csv.(CSV)  Click here for additional data file
Genes (899): AARSD1, ABCB4, ABCB8, ABHD1, ABHD14A-ACY1, ABI2, ACKR1, ACOT1, ACSM2A, ACSM2B, ACTB, ACY1, ADAT3, AGAP4, AGAP6, AGO2, AK6, AKIP1, AKR1C1, AKR1C2, ALDH6A1, ALG10, ALG11, ALPG, AMDHD2, AMIGO3, AMN1, AMY1B, ANKHD1-EIF4EBP3, ANKRD18A, ANKRD20A1, ANKRD39, ANKRD46, ANXA2, ANXA8, ANXA8L1, AP1G2, APCDD1, APOBEC3A_B, APOBEC3G, APOC2, APOC4, APOLD1, AQP12A, AQP12B, ARHGAP11B, ARHGAP15, ARHGAP19, ARHGAP8, ARHGEF40, ARID4B, ARL17A, ARL17B, ARMC8, ARMCX5-GPRASP2, ARPC4, ARPC4-TTLL3, ARPIN-AP3S2, ARVCF, ASB6, ASXL3, ATAD3A, ATAD3B, ATP2A1, ATP5MF-PTCD1, ATP6V1E2, ATRIP, B4GALT6, BACC1, BACH1, BAGE4, BBOF1, BCL2L2, BCL2L2-PABPN1, BMP8A, BMP8B, BOLA2, BOLA2B, BORCS8, BPI, BRI3, BTN3A2, BUD31, C11orf98, C16orf95, C1GALT1C1, C1QTNF5, C1QTNF9B, C1orf56, C3orf62, C4B, C4orf46, C8orf44-SGK3, CADM3, CALM1, CALM2, CANX, CARM1, CASP1, CATSPERH, CATSPERZ, CBARP, CCDC107, CCDC127, CCDC142, CCDC144A, CCDC152, CCDC157, CCDC169-SOHLH2, CCDC18, CCDC30, CCDC74A, CCDC74B, CCL3L1, CCN6, CCZ1, CD37, CDK11A, CDK11B, CDKL5, CDRT4, CDY2A, CELA2B, CEMP1, CENPP, CENPS, CENPT, CEP170, CERS1, CFAP73, CFC1B, CFH, CFL1, CGB1, CGB5, CGB7, CHFR, CHRFAM7A, CHRNE, CHURC1-FNTB, CIMIP2A, CKAP2, CKLF-CMTM1, CKMT1A, CLCNKB, CLDN22, CLDND1, CLEC18C, CMC4, CMIP, CNTNAP3B, COG8, COMMD3-BMI1, COPB2, COTL1, COX20, COX4I1, CR1, CREB5, CRIPTO3, CSAG2, CSH1, CSH2, CSHL1, CSNK1D, CSNK2A1, CSNK2B, CT45A5, CT47A7, CTAG1A, CTAGE15, CTAGE4, CTNND1, CTNS, CTRB2, CXorf51A, CYP2A6, CYP2B6, CYP2D7, CYP3A7-CYP3A51P, CYP4A22, CYP4F2, DAB1, DAP3, DAZ1, DAZ3, DBH, DCLRE1C, DDA1, DDI2, DDTL, DDX11, DDX19A, DEFA3, DEFB103A, DEFB104B, DEFB105B, DEFB106B, DEFB107B, DEFB4B, DES, DGCR6L, DHRS4L2, DIAPH2, DIS3, DLST, DMGDH, DMRTC1B, DNAAF19, DNAJB6, DNAJC14, DNAJC25, DNLZ, DNTTIP1, DPY30, DUX5, EGFL8, EIF3CL, EIF4EBP3, EIF5, ELMOD1, ENTPD7, EOLA2, EPHA4, EPN2, EPPIN-WFDC6, ERAP1, ERC1, ERCC6, ERCC8, ERVK3-1, ESPN, EXOC3, EXOSC7, F12, F8A2, FAHD2B, FAM153A, FAM156B, FAM209B, FAM47E, FAM86B1, FAM90A1, FBF1, FBXO16, FBXO44, FBXW10B, FCF1, FCGR2C, FCGR3A, FFAR3, FGF7, FLCN, FLRT2, FMC1-LUC7L2, FOXD4L1, FOXO3, FOXO3B, FRG1, FSBP, FSTL4, FXYD6-FXYD2, GABARAPL1, GABBR1, GAGE1, GAGE2C, GAGE4, GALK2, GALNT4, GALNT8, GALT, GATC, GCOM1, GDF1, GGCX, GGT1, GGTLC2, GIMAP1, GIMAP1-GIMAP5, GJA9, GLYR1, GMCL1, GMPPB, GNB1L, GNG10, GOLGA6A, GOLGA6L1, GOLGA6L9, GOLGA8B, GOLGA8M, GP1BB, GPHRA, GPHRB, GPR37L1, GPR75-ASB3, GPR78, GPSM2, GSG1L, GSTA1, GTF2A1L, GTPBP4, GUCA2A, H2AB3, H2AC13, H2AC15, H2AC19, H2AC7, H2BC11, H3-3A, H3-3B, H3C1, H3C4, H4C11, H4C7, H4C9, HACL2, HAS3, HAUS7, HBA2, HBG1, HBG2, HECTD2, HEPACAM, HIGD2A, HLA-DQA2, HLA-DQB1, HLA-DRB1, HLA-DRB3, HNRNPA1L2, HNRNPA3, HNRNPCL2, HOXA9, HOXD4, HP, HRK, HSFX2, HSPA1A, HSPA1B, HSPB2, HSPE1-MOB4, HYDIN, HYPK, IAH1, IBA57, ICA1, ICAM2, IFITM2, IFNA1, IFNA5, IFNL2, IFT38, IFT80, IGF2BP3, IGH, IGK, IGLL5, IGSF10, IK, IL27RA, IL4I1, INMT, INO80B, INS-IGF2, IPO11, IPO4, IPPK, IQCF3, IQCJ-SCHIP1, IRF9, ISYNA1, ITFG2, ITGA1, ITGA4, ITIH4, JMJD1C, JMJD7-PLA2G4B, JPH3, JUP, KAT14, KCNJ18, KCTD7, KHDC1L, KIAA0408, KIAA1549, KIR2DL2, KIR2DS1, KIR3DL1, KLHL1, KLHL23, KLK9, KLRC1, KLRC4-KLRK1, KLRK1, KMT2C, KRT17, KRT6B, KRTAP10-7, KRTAP2-2, KRTAP2-4, KRTAP5-2, KRTAP9-8, KTI12, LEFTY1, LEPR, LEPROT, LGALS7B, LIFR, LIG3, LIMS3, LIMS4, LIPE, LLGL1, LMF1, LOC100533997, LOC100652777, LOC100653049, LOC102724200, LONP2, LPA, LPP, LRATD1, LRRC23, LRRC3, LRRC37A, LRRC37A2, LRRC37A3, LRRC37B, LRRC59, LRRD1, LUC7L2, LY6G6F, LY75, LYZL1, LZTS2, MAGEA2B, MAGEA6, MAGEA9B, MAGED4, MAGOHB, MAP1LC3B, MAP3K12, MAP3K15, MAPK8IP2, MATR3, MB, MBD6, MCM9, MED28, MEF2A, METTL16, METTL2A, METTL2B, MFRP, MFSD2B, MIA2, MICB, MICOS10-NBL1, MMP23B, MMP24OS, MORC2, MORF4L1, MOSMO, MRPL20, MSANTD3-TMEFF1, MST1, MTCL3, MTHFD2, MTMR8, MUC3B, MUSTN1, MYCBP, MYH11, MYH6, MYL12B, MYO18A, MYRIP, MYZAP, MZT2B, NAA15, NAT8, NBEAL1, NBPF1, NBPF11, NBPF12, NBPF14, NCF1, NCOR2, NDE1, NDST2, NDUFA2, NDUFC2-KCTD14, NDUFS3, NEDD8-MDP1, NEDD9, NME1-NME2, NME7, NOL12, NOMO1, NOP16, NOS3, NOTCH2, NPHP3, NPIPA1, NPIPB3, NPIPB4, NPIPB8, NPY4R2, NR1D1, NR2F1, NR2F2, NT5C, NT5C1B-RDH14, NUDT22, NUDT4B, NUS1, NUTM2B, NUTM2G, NXF2B, NXN, OAZ3, OBP2A, OBSCN, OPN1LW, OR1D5, OR1E1, OR2F2, OR4F16, OR4N4, ORM1, OSMR, OTUD7A, OVCA2, P2RX5, PABPC1L2A, PACRGL, PAH, PALM2AKAP2, PCDH11X, PCDH11Y, PCDH20, PCDHA2, PCDHA3, PCDHA9, PCDHB9, PCDHGA4, PCDHGB4, PCDHGC3, PCGF2, PDCD6, PDE4DIP, PDIA2, PDIA3, PDIA6, PDPR, PDXDC1, PEG3, PET117, PFKP, PGA5, PGM5, PHC1, PHGDH, PHKG1, PHOSPHO2-KLHL23, PI4KA, PIGY, PIK3R2, PKD1, PLA2G4B, PLEKHG3, PLGLB1, PLK3, PLSCR2, PMF1, PMS1, PMS2, POC1B-GALNT4, POLR1A, POLR1H, POLR2J, POLR2J2, POM121, POM121C, POPDC2, POU2AF1, POU5F1B, PPAN-P2RY11, PPIAL4A, PPIL6, PPT2, PRDM10, PRH2, PRICKLE4, PRKCH, PRORP, PRPF40B, PRR14L, PRR20B, PRR23D2, PRR4, PRR5-ARHGAP8, PRRT1, PRSS2, PRY2, PSG11, PSG6, PSMA2, PSMA6, PSPH, PSPN, PTEN, PTGR2, PTPMT1, PYURF, QSOX1, RAB28, RAB34, RAB3GAP2, RAB43, RAB4A, RAB4B, RAB6A, RAB6D, RABEP1, RABGEF1, RABL2A, RABL2B, RAD54B, RAD9A, RALGAPA1, RANBP2, RAP2A, RASA4B, RASGRP4, RBM14-RBM4, RBM15, RBM28, RBM8A, RBMX, RBMXL1, RBMY1F, RETSAT, RFLNA, RGL3, RGPD2, RGPD4, RGS8, RHD, RHEX, RHOC, RHOQ, RHOXF2, RILPL1, RIMBP3C, RLIM, RMND5B, RNASE4, RNF103, RNF103-CHMP3, RNF130, RNF169, RNF207, RNPC3, ROPN1B, RPAIN, RPEL1, RPL10, RPL17, RPL18A, RPL36A-HNRNPH2, RPL37, RPS10-NUDT3, RRP7A, RSPH10B, RSPH10B2, RTL10, RUMY2, RUNX1, S1PR3, SAA1, SAA2-SAA4, SANBR, SAP25, SAPCD1, SARM1, SBDS, SCGB1C2, SCIMP, SDHA, SEBOX, SEL1L2, SERF1A, SERF1B, SERF2, SERPINB3, SETSIP, SFT2D3, SFTPA2, SH3BP1, SH3KBP1, SHPK, SIK1, SKAP2, SLC13A4, SLC23A3, SLC25A30, SLC26A1, SLC2A3, SLC30A6, SLC35E2B, SLC35F6, SLC35G3, SLC49A3, SLC4A5, SLC5A3, SLC6A6, SLC9A7, SLX1A, SMARCB1, SMIM10L2A, SMN1, SMN2, SMR3B, SNRPN, SNURF, SNX25, SOX6, SPAG11A, SPANXA1, SPANXA2, SPANXB1, SPANXC, SPATA19, SPATA31A7, SPATA31D4, SPC24, SPDYE2, SPESP1, SPIDR, SPIN2A, SPRR2B, SPTLC1, SRGAP2B, SRP72, SS18, SSR1, SSX2, SSX2B, SSX3, SSX4B, ST20-MTHFS, ST3GAL6, STIMATE-MUSTN1, STON1, STRC, SULT1A3, SULT1A4, SUMO3, SUN1, SUZ12, SYNE3, SYNJ2BP-COX16, SYS1, TAB1, TAS2R43, TBC1D3F, TBC1D8, TCF3, TCP1, TEN1, TEX10, TFB1M, TGIF2-RAB5IF, THAP2, THRA, TIAM2, TIFAB, TIMCC, TIMM23B, TM9SF1, TMED7, TMED7-TICAM2, TMED9, TMEM120B, TMEM14B, TMEM200B, TMEM223, TMEM231, TMEM247, TMEM263, TMEM265, TMEM94, TMEM97, TMPPE, TMSB15A, TMSB15B, TNFAIP8L2-SCNM1, TNFRSF10C, TNFSF12-TNFSF13, TNXB, TOMM6, TP53TG3C, TPSB2, TPTEP2-CSNK1E, TRAPPC2, TREX1, TREX2, TRIM13, TRIM14, TRIM39, TRIM39-RPP21, TRIM43B, TRIM49D1, TRIM6-TRIM34, TRIM67, TRIM73, TRMU, TRNAU1AP, TRPV1, TSPY3, TSSK2, TSTD2, TTC34, TUB, TUBA3D, TUBB2B, TXNRD3, UBAP1, UBE2V1, UBE2V2, UGT1A10, UGT1A5, UGT1A6, UGT2A2, UQCC5, UQCRHL, URGCP-MRPS24, USP32, UTP14C, VCF1, VCY1B, VPS16, VPS72, VTI1A, WASHC2C, WDR33, WDR55, WNT2B, WSCD1, XAGE1B, XCL1, XG, YIF1B, YY2, ZBTB35, ZC3H11A, ZC3H14, ZDHHC11B, ZDHHC24, ZFP41, ZFP91, ZFX, ZGPAT, ZIC1, ZMYM6, ZNF19, ZNF250, ZNF253, ZNF263, ZNF273, ZNF280D, ZNF286A, ZNF320, ZNF394, ZNF417, ZNF428, ZNF479, ZNF503, ZNF559-ZNF177, ZNF562, ZNF573, ZNF595, ZNF670, ZNF672, ZNF674, ZNF707, ZNF729, ZNF747, ZNF775, ZNF783, ZNF816-ZNF321P, ZNF846, ZNG1A, ZNG1B, ZP3, ZRANB2, ZSCAN18, ZSWIM8, ZXDB

Column: pone.0203672.s009.csv--EntrezGeneSymbol
Caption: Blood proteome HS vs other skin diseases.csv.(CSV)  Click here for additional data file
Genes (260): A2M, ABL1, ACP1, ACP5, ACY1, ADAM9, ADAMTS1, ADSL, AGER, AGRP, AK1, AKR7A2, ALB, AMH, ANGPTL4, ANP32B, ANXA2, APOB, APOE, AURKA, BMP7, BST1, BTK, C1R, C3, C6, CA1, CA13, CA6, CA7, CAMK2B, CAMK2D, CAT, CCL11, CCL17, CCL18, CCL19, CCL22, CCL25, CCL28, CCL3, CCL7, CD163, CD36, CFC1, CFP, CHEK1, CHEK2, CLEC1B, CLIC1, CLU, CMA1, CPNE1, CRK, CRP, CSF1, CSF3, CSK, CTSE, CTSV, CXCL11, CXCL13, CXCL8, CYCS, DCTPP1, DIABLO, DLL4, DSC3, DUSP3, DYNLL1, ECM1, EIF4G2, EIF5, ENTPD5, ERP29, ESD, ETHE1, F3, F5, F7, F9, FABP3, FAM107B, FGF1, FGF16, FGF6, FGF8, FGFR2, FGR, FLT4, GAPDH, GCG, GDF2, GDF5, GDI2, GNLY, GOT1, GP6, GPC2, GPC5, GPT, GRK2, GSTA3, GZMH, H1-2, H2AZ1, HAMP, HGF, HGFAC, HINT1, HNRNPA2B1, HNRNPAB, HSPA1A, IBSP, ICAM5, ICOS, IDUA, IFNL1, IGFBP4, IGFBP6, IL17D, IL17RA, IL17RB, IL17RC, IL19, IL1A, IL22, IL25, ITIH4, JAG2, JAK2, KLK11, KLK8, KPNB1, KYNU, LEP, LEPR, LGALS3BP, LILRB2, LPO, LRRTM3, LTA4H, LYN, MAP2K1, MAP2K2, MAP2K4, MAPK1, MAPK11, MAPK3, MAPK8, MATN3, MB, MDK, METAP2, MFGE8, MICB, MIF, MMP12, MRC1, MSN, MST1, NACA, NAGK, NAMPT, NAPA, NCK1, NME2, NOTCH2, NRXN1, NSFL1C, NUDCD3, OMD, PA2G4, PAK6, PAPPA, PCSK7, PDE11A, PDE9A, PDGFB, PDGFC, PEBP1, PFDN5, PGD, PGF, PI3, PIGR, PKM, PLA2G1B, PLA2G2A, POSTN, PPIA, PPID, PPY, PRDX6, PRKACA, PRKCA, PRKCI, PRSS2, PRSS22, PRTN3, PSMA2, PTGS2, PTPN11, PTPN6, PYY, RAC1, RAD51, RAN, RB1, RBM39, RBP4, REN, RET, RPS27A, RPS6KA3, RPS7, RTN4, SCARF1, SELE, SERPINA5, SERPINC1, SERPINF2, SET, SFN, SFRP1, SFTPD, SH2D1A, SHH, SIGLEC14, SLAMF6, SNRPF, SPARCL1, SPHK1, SPINT2, SPOCK1, SRC, STIP1, TBP, TG, TGFBI, THBS1, TKT, TLR2, TNFRSF11B, TNFRSF12A, TNFRSF19, TNFRSF1B, TNFSF14, TPI1, TPSB2, TPT1, TXNDC12, UCHL1, UFM1, UNC5D, VEGFA, VWF, WFIKKN2, XPNPEP1, XRCC6
